Paper: PMC9907984
Gene lists read by software from the paper's tables and supplementary files (Rummagene). Names were converted to human gene symbols, whatever the organism studied; row order is not kept.

Column: medi-102-e32927-s005.xlsx-Table_S3-Gene
Genes (34): PDCD1, RAET1E, STING1, CD70, ENTPD1, ICOS, IDO1, TNFSF13, LTA, PVR, IL2RA, CD40, MICB, VSIR, IL10RB, CD276, NECTIN2, LAG3, KDR, CD274, TNFRSF25, IL6, CD27, ICOSLG, TNFSF9, TNFRSF8, TNFRSF13C, CXCR4, TNFRSF17, CXCL12, CTLA4, TNFRSF4, ULBP1, TNFSF4

Column: medi-102-e32927-s006.xlsx-Table_S4-Gene
Genes (41): CD86, TNFRSF4, CTLA4, VSIR, TNFRSF14, CD27, CSF1R, TNFRSF18, ULBP1, KLRK1, IL10RB, TGFB1, TNFRSF13B, STING1, TNFRSF8, IL10, LGALS9, HAVCR2, CD48, ICOS, CD70, KLRC1, PVR, CD28, TNFSF14, TIGIT, TNFSF15, LTA, LAG3, CD160, BTLA, CXCL12, KDR, PDCD1, CD40LG, TNFSF13, CD96, CD244, VTCN1, NECTIN2, CD40

Column: medi-102-e32927-s003.xlsx-Table_S1-Gene
Genes (48): IL2RA, CD96, ADORA2A, CD70, NT5E, IL6, CD86, CD27, STING1, KLRK1, TNFRSF9, TIGIT, LTA, CD40LG, TNFSF13, TNFRSF8, CTLA4, PDCD1LG2, TNFRSF17, CD40, PDCD1, CD244, TNFSF13B, IL6R, ICOS, TNFSF14, TGFBR1, BTLA, IL10RB, CD274, IDO1, TNFRSF18, ULBP1, PVR, IL10, TNFSF15, NECTIN2, TNFSF9, CXCR4, CD28, CD80, TNFRSF14, TNFRSF13C, CD48, ICOSLG, TGFB1, KLRC1, LAG3

Column: medi-102-e32927-s004.xlsx-Table_S2-Gene
Genes (50): LTA, PDCD1, CSF1R, TNFRSF17, NT5E, KLRC1, TNFRSF25, ICOS, CD86, TNFSF14, CXCR4, CTLA4, TNFRSF4, TNFSF13, TNFSF13B, TNFRSF13B, IL10, CD96, CD40, ICOSLG, CD80, IL10RB, TGFB1, CD276, CD27, NECTIN2, LGALS9, HAVCR2, TNFRSF13C, CD244, RAET1E, CD40LG, PDCD1LG2, VSIR, TNFSF9, TNFRSF8, CD70, BTLA, TNFRSF9, STING1, LAG3, IL6, TIGIT, IDO1, ADORA2A, CD28, CD48, PVR, IL2RA, KLRK1
